Paper: PMC11480426
Gene lists read by software from the paper's tables and supplementary files (Rummagene). Names were converted to human gene symbols, whatever the organism studied; row order is not kept.

Column: 42003_2024_6939_MOESM1_ESM.pdf-37-Gene
Genes (5): TBR1, MAP2, PPIA, HPRT1, PAX6

Column: 42003_2024_6939_MOESM1_ESM.pdf-55-H3
Genes (8): KRT23, KRT79, KRT18, KRT36, KRT14, KRT27, KRT37, KRT9

Column: 42003_2024_6939_MOESM1_ESM.pdf-55-H4
Genes (5): KRT79, KRT16, KRT77, KRT31, KRT5

Column: 42003_2024_6939_MOESM1_ESM.pdf-56-GENE
Genes (7): ZIC3, CA10, RSPO2, LMX1A, FGF10, NEUROG2, SOX3
